Paper: PMC8837188
Source: Rummagene, which extracts columns of genes from supplementary tables. Genes are given as human symbols even where the study used another organism, and not in the table's order.

Column: jcm-11-00500.nxml--Target_Gene_Name
Caption: IGFBP1, were connected, directly or indirectly, to the let-7 miRNAs family and other targets (**Table 4**)  Predicted targets of miR-451a and let-7i-5p using IPA analysis. Target gene name, abbreviation, Entrez gene ID, and short description of functionOdd-Skipped Related Transcription Factor 1SAMD4BPSMB8Adrenoceptor Beta 2HIF1ANRANBP2E2F5NRASKMT2DFNDC3AHMGA2MDM4TRIM71LIN28BIGFBP1
Genes (13): E2F5, FNDC3A, HIF1AN, HMGA2, IGFBP1, KMT2D, LIN28B, MDM4, NRAS, PSMB8, RANBP2, SAMD4B, TRIM71
